Paper: PMC3492027
Source: Rummagene, which extracts columns of genes from supplementary tables. Genes are given as human symbols even where the study used another organism, and not in the table's order.

Column: 1472-6874-12-15.nxml--List_of_respondents_identifier
Caption: Table **1**  Description of the respondentsFGD1FGD2FGD3FGD4FGD5FGD6ID1ID2ID3ID4ID5ID6ID7ID8ID9ID10
Genes (10): FGD1 FGD2 FGD3 FGD4 FGD5 FGD6 ID1 ID2 ID3 ID4
